Paper: PMC10775517
Source: Rummagene, which extracts columns of genes from supplementary tables. Genes are given as human symbols even where the study used another organism, and not in the table's order.

Column: 12967_2023_Article_4833.nxml--Symbol
Caption: are presented in Figs. 1, 2 and 3 and Tables 1, 2, 3 and **4**  Significantly differentially expressed genes ranked by Log2 fold-changeHSFX2ESM1SIK1BAPLNLDOC1DGAT2GPAMDLL4MEGF9ISYNA1TBX6CD34ELOVL5RFLNBSTK40SLC35G1ACBD4ZSWIM7ANLNPPM1NNOLC1SPTA1KIAA1324TBC1D1JMJD7-PLA2G4BMAP7D3SLC25A24ITFG1TEFNUMA1LARS2SEMA4ALRRC37A7PLRRCC1SETBP1TNS1LYG1TENT5AHDAC9TRPS1ADH1BCYP4B1ARID5BHIST2H4A
Genes (42): ADH1B CYP4B1 TEF ITFG1 NUMA1 GPAM MEGF9 SPTA1 HSFX2 SEMA4A ANLN DLL4 JMJD7-PLA2G4B SETBP1 STK40 ARID5B PPM1N LDOC1 ELAPOR1 ESM1 LARS2 NOLC1 MAP7D3 CD34 RFLNB H4C14 HDAC9 TNS1 ACBD4 ISYNA1 TENT5A TRPS1 SLC35G1 LYG1 ZSWIM7 TBX6 SLC25A24 LRRCC1 ELOVL5 TBC1D1 APLN DGAT2
